Paper: PMC12721125 (part 31 of 164)
Source: Rummagene, which extracts columns of genes from supplementary tables. Genes are given as human symbols even where the study used another organism, and not in the table's order.

Column: peerj-13-20467-s006.xlsx-c5_go_v2023_2_Hs_symbols-Unnamed_80
Genes (1728): PHYHIP, CHRM1, AURKC, PIGC, SMAD4, SACK1D, APOLD1, CC2D2B, EPX, TRIM6, BBS9, XRCC6, SKI, RNLS, TRPA1, MED28, CHD7, CASP1, CCNE1, NECTIN2, PLA2G4C, SLC6A8, SUPT6H, LIN28A, MTARC1, CYP7A1, PDE3A, NPNT, FANCC, MYO19, ACSM2B, NKX2-8, FMR1, SOHLH1, SLC12A2, EFNA3, DTNBP1, MCU, TRMT44, NPAP1, CPTP, G6PC2, OPRK1, TADA3, PAX8, RDH10, FAP, ELOB, CBL, P2RX6, VIP, PPP3CC, MID2, SLC28A3, CAST, TRRAP, GLI3, NFYA, NRARP, ATAT1, PLA2G5, LGALS9, IL6, BRAF, KATNA1, CD300A, FADS1, MYSM1, IFNL2, DDHD2, JSRP1, SLC22A14, FCGR1A, ECD, NAA20, ROMO1, MRNIP, PAK2, VSIR, CRH, SEMG1, SF3B1, SLC20A2, FGFR2, IL2RG, MSX2, SND1, BMP6, SRGAP2, THY1, CPNE1, FGF9, GCLC, DBH, ARRB2, FBXW11, ZNF488, IL1RN, CNOT3, MLF1, TNFRSF18, CFL2, SLC34A1, EP300, PLXNA1, CABS1, PDE2A, SLC30A5, ATP5F1D, CCDC38, AQP1, TPD52L1, PPP4R3B, BOK, C6orf89, CXXC5, RRP1B, KLK15, CD276, H3C14, VPS37B, AK2, MRAP, BAG5, LTA4H, MPZ, ATF3, CRIPTO, USP24, KANK2, PPM1B, ANP32E, SPRR4, ESRRG, CPT1B, RAMP3, MYH3, JAG1, CACNB4, RELN, CDH1, PFKFB1, WDR47, SESN2, CARD18, NOS2, KIT, PARK7, LOXL3, ZMIZ1, PICALM, PRDM1, CPT1A, CSF2RB, SSBP3, APAF1, LILRB1, TRAF3, GPER1, CD81, PI16, EXOSC2, TIAL1, SLC26A3, RGPD2, GLT8D1, ILF2, S1PR1, FGF1, GPX5, AGXT, LRRC4, HPS4, FLNC, DRD2, BMP7, WDR5, STARD13, SERPINE1, TRPC1, ATP6V1D, ATF7IP, CACNA1H, ATF6, NMUR2, CAND1, DBN1, TBX3, CD55, TSC22D3, SCN10A, MMP23B, BMPR1B, EIF6, NLRP7, FOXL2, CALCA, PTPRZ1, HPRT1, TSPO, MIEF1, FCGRT, PLK3, KDR, CLRN2, UBAP1L, ZW10, ELAVL4, USP45, SLC32A1, LHFPL3, RB1CC1, FOXO3, MAGOHB, CATSPER4, PRKD1, CD74, UMPS, LILRA5, CHMP1B, MRPS31, PRKCQ, CYP1A1, PTGDS, P2RX2, IFNL1, EPHA4, HOXC10, BMP2, ANKRD9, WNT4, ZCWPW2, ATP5PB, RAPGEF3, HPCA, PXN, RAB5A, SKIC8, APPL1, CASP9, GAS6, OSBPL8, BANF1, DLG1, ENO4, LEF1, RFLNA, BACE1, SIX4, LSR, ANKRD1, DNAJC30, CCL2, CTNNA1, CTSZ, PTPN22, PRKN, CHD3, CRTAM, AMZ2, PLK1, RHOA, FFAR3, CD4, CTSS, KCNAB1, CDKN2D, FSD1, FGA, MT-ATP6, GNAL, NEUROD4, CAMKV, ASTN1, TRDMT1, TMEM107, TMEM38B, CLDN9, LRP4, CHST14, FASN, GARIN2, SCN7A, SLC45A1, CLIC1, GPR37L1, ERBB2, CDH10, SCN2B, NF1, EXOC6B, OR5P2, PLS1, WDR19, TOB1, SNCA, RIOK2, STX4, TULP3, PIPOX, CFAP99, DEFA1B, EXOSC9, AP3B1, UNC13A, IMPDH1, B4GALT2, DEFA3, RANGRF, PCNA, TRIM25, RLBP1, CARD10, GOLT1A, BUB1, RNF207, OR10S1, FLRT2, UQCRQ, SAV1, IL2, PPARD, SLC4A8, RNF139, IFNG, FRA10AC1, NOP53, EFNB2, ARHGEF17, PIGT, TOP2B, PTCH1, CEP95, CLCA2, ATXN2L, DMRTB1, STAU2, PIAS4, TMEM64, KLRK1, CHAC2, RPS6KA2, DMTN, COL21A1, USP17L4, COPA, FOXP3, CORO1C, ARHGAP36, MTIF2, ESRRB, BAIAP2, OR1D2, CCL11, B4GALT1, EMP2, SHPK, CECR2, STK39, VAMP4, ING3, SLC25A18, LRP5, POSTN, RGN, IL18R1, DPY19L3, ANO6, SHFL, SPG11, APH1A, TRIM65, GUCA1ANB-GUCA1A, DAB2, GHRL, TCF15, PARP4, PIKFYVE, PDK1, TTBK2, CMTR1, GPAT4, PEX13, ODAD3, FOXJ1, GRWD1, PIK3R3, SGSH, NRP1, AREG, CNN1, DHTKD1, NRAP, ARPIN, SDK1, FCHSD1, UBE2N, ATG7, EFCAB7, MPP1, CTSG, RPA3, FAM107A, DYNC1LI2, SMARCC2, SLC39A6, HMGB1, B2M, TGFBR3L, SUFU, CARMIL3, SIRT4, CRYBG3, CLASP1, CCR5, MTHFS, ARL13A, CWF19L2, APELA, HTR6, SRF, KIF3B, CD6, NKX2-2, RPS3, KCNE3, HABP4, TPK1, P2RX7, GSTM1, GJB2, RHO, CXCL12, PCSK9, NIPBL, CSNK1A1, SFRP2, PLAUR, GRPEL1, POP4, MDK, OGT, CRYBA1, TRUB1, CREB3L2, C2, FREY1, BBS2, KCNA1, ODC1, IFNGR2, CXCL13, CARD16, ACSL4, TRAF6, LMAN1, CCN1, HLX, YJEFN3, RASAL3, EVC, DCTN6, RAB10, PBOV1, PARP1, BCR, DSTN, BAK1, TUBD1, SAXO6, IKBKB, GNG4, CBY1, LAMB2, SH3RF1, MT-CO1, LIPF, MR1, CDK13, RBM24, DAG1, EHD1, RP2, CNTNAP2, CD320, MRPS5, TIMM10B, HHIP, GOLGA8H, CDK9, GRIK2, ATG5, FABP5, FAT2, FBXL20, MUS81, PRKACA, DET1, THOC5, NPC1, IDO2, CLIC2, BTNL3, HNF4A, CTCF, CD46, CAPZA3, GPX1, ATL2, FGF8, SLC39A1, NDUFA9, CBR4, ARFGEF1, HMOX2, PEPD, ACTN3, MEF2A, HOOK2, CACNA1C, APOA2, METTL3, GHSR, CHPF2, INS, ZYX, CD22, SLC6A3, ONECUT1, HNRNPU, RICTOR, PTEN, EEF2K, PIK3R1, SST, CALCR, FOXP1, AP3D1, CALR, ARHGAP42, ATP5MGL, CHD5, METRN, PDGFB, MTOR, CXCL3, CREB1, FCN3, CDON, FAM111B, FCGR3A, LLGL1, GSK3B, BMP4, KLRC1, DRD1, CEACAM5, CHRNA9, ROCK1, WNT5A, NRIP1, CCR7, WNT6, PAXIP1, CCL3, BEND3, BCKDHB, UBQLN1, ARAP3, DUSP22, NDUFA13, LGALS9B, PTN, ARPC5, COBLL1, HTRA2, BRMS1, SBNO2, PPP4R4, CD1A, CHD4, PRKCI, CST4, KRT8, SVIL, ATP11A, MAP3K10, CLEC14A, HAUS3, SYTL2, PRELP, TTN, NEUROG1, KCNA4, PLD3, LTB, TMEM259, MAG, PRRX1, CD8A, SLC7A4, INPP5F, CEP20, MNS1, RAC1, SOCS4, CAMSAP3, BAP1, APOC1, MYLK3, USP17L18, CAMK2D, PAK5, HSPD1, DVL1, GATA2, DAZL, SETD5, CLTC, SLX4, HNRNPF, TAC1, GNB1, SCAP, POLM, PPIA, SOD2, CR1, SCNN1B, ARHGEF5, TREX2, EPHB2, NDST1, SNAP91, CUL7, ZDHHC14, CNTNAP1, MMS22L, SDHAF2, NDP, UGT1A6, CEACAM1, GFER, CSF3, LITAF, CCL5, FKBP1A, CORO7, RPL13, DPY19L4, SRC, RHOC, CD2AP, PAWR, SLC37A1, RBM5, GLRA2, DLX3, TNFSF18, AVPR2, GRHPR, ERFE, OGDH, SYT1, HUS1B, MAP4K2, TTBK1, GH2, CLEC4G, MAPK15, IHH, PTAFR, CORO1A, VCP, F2R, CACNG5, FRS2, SELENOS, SRPX, HSD17B4, IFT80, DCAF6, HCK, LIG4, CADPS2, CPAP, TRPV6, GUCA1A, SETD2, CARS2, DEGS2, GPR4, AZU1, CFAP251, MAPK9, CTR9, APP, MMRN1, NFKB1, CPNE5, CLDN18, SYNJ1, HMCES, BLOC1S4, MID1, CYP19A1, BMAL1, ASH2L, GATA6, NR3C1, IREB2, IFT27, CPE, EHD3, MIF, DPF1, CGB3, SLC4A9, NDUFB3, FZD9, FUT2, NEK2, MYH9, MMP3, FNIP1, BAIAP3, GALK1, TIMP1, HIRA, IGF1R, PHOX2A, ATP5ME, APOB, CHRM2, NDUFC2, HOXA2, APOE, NPPA, ISG15, PLOD3, SPTBN4, RBM47, COMMD6, CD5, RIGI, ARFGAP1, TXK, PPHLN1, CARMIL1, CHRM5, PPARGC1A, CALM2, IL1R2, PALM, RHPN2, EIF2AK3, INCENP, PRKD2, MYOZ2, TGFB1, GPCPD1, MAPRE1, LEP, FOXH1, IL1B, HMSD, QRICH1, PDP2, CASP8AP2, MAP2, MFN2, MACROD2, GTF2H2C, PLPP1, ATP6V0C, UNC13D, NRXN2, CACNG3, CR1L, C4BPB, SOBP, SEMA6C, CYP3A4, CHRNA6, CUX2, MINK1, ATP2B4, NOTCH2NLC, SLC26A7, STOM, TXNDC2, NEDD4, IQGAP1, KANK4, CALCRL, LAX1, BLM, GRM3, SEMA3C, CASQ2, KCNH8, DNAJA3, GBP5, SCARB1, PTPRO, NDUFV1, FERRY3, UMOD, TAF4, NUDT7, APOH, ASTL, CYP11B1, CCK, H3C12, CHMP7, EIF4G3, ELAVL3, IL10, SMARCE1, FUNDC1, SCX, FGF20, DGKD, IGFBP3, SCTR, ASGR2, SDC1, TIMM22, HSPG2, ECH1, P2RX4, FGF21, MYL9, SYT6, KRT81, NLRP2B, BCHE, DARS2, RRP36, IMPA1, ARF6, METTL21A, DIRAS1, RASGRP1, PSME3, PNOC, PANX1, BAZ1B, ARK2C, KCNQ4, LCN6, RIPK3, BATF, CD33, MECP2, TOMM7, CHST13, NCAPG, DDX39A, FGFR4, SLC10A2, COL1A1, CPEB1, BCL10, EIF3E, HASPIN, AP3M1, FHIP1B, UPB1, RFPL1, GATA1, MEF2C, PF4, TACR1, FBXL19, GINS4, SIRT6, ROBO2, HNF1B, TBX1, DDX10, MEN1, AR, ULK1, ARMC5, KLHDC3, KASH5, CFAP97D1, BBS1, EHHADH, MYC, FBXW7, FCGR2B, FIGNL1, GARIN1B, SSU72L4, PLBD2, GPC1, DCP2, GLIPR1L1, C17orf58, TGFBI, CDY1, TMEM87B, MAP1A, MKI67, SLC17A6, MTA3, BMPER, MLLT3, NACA, OPN1MW2, PKP2, BAG3, PNPLA4, NLGN2, SEMA5A, EIF2S3B, NBN, DCC, NUMA1, LMTK2, CDC6, C1QL3, CRKL, ARHGEF7, PLAAT3, CYP4Z1, HCN1, NPHP3, SRCIN1, CACNB2, PRNP, COL4A3, ATL3, EGR1, ITGB1BP1, WDR62, CNTN1, ANXA6, LGALS3, HHLA2, CYP8B1, EGF, PINK1, MTMR9, CXCL17, KCNS1, PSEN2, CRY2, TLE6, CASP6, TAF10, HES1, SPRY4, NDFIP1, HINT1, GSK3A, ZDHHC5, DAZ2, POMT1, CDCA5, ARAF, ARF4, INSR, GRXCR1, PPIL2, ERG28, VPS50, BPTF, SLC9A1, MSH6, TNF, NOX1, TBK1, CDH13, DSE, ZNF451, CSF1, NPR3, CSNK1G2, HMGB2, JUP, DNM1L, PIK3CD, GFUS, CD36, STK11, CENPE, CD84, CDKN1B, TCP1, CD274, GJC2, CD28, GAB2, FADD, RAP1B, FGF13, MMP12, CLN3, HCFC1, MALT1, ANXA2, HDAC6, SOCS1, CDK6, MLXIPL, TSPAN2, RPL23, CCT3, ALOX5, SCG2, INSRR, S100B, BCL11B, C4B, DRD4, HLA-C, CSNK1D, VHL, PTK2B, BORCS5, SIN3A, GLRX3, BRCA2, GCNT2, EIF4EBP2, NDUFC1, TAF7L, SERPING1, GRIN2B, HSPA1A, MAP3K3, ARL6IP1, ARRDC3, ATP6V1E2, IL12A, CD244, DLG5, KLF5, NGFR, DAB2IP, DLL4, CD69, IDUA, GLI1, TRAPPC8, VILL, SLIT1, SMO, DBF4B, MTHFD2L, PTPRT, ZDHHC21, EXT1, HSD17B13, DEK, BCAR1, DOP1B, EEF1D, ATP6V1A, CRYL1, GABBR1, GPRASP3, VAMP7, SSTR4, MAPK3, GDI2, TLR1, NEDD4L, NOG, PROM1, DYNLL1, OTUD4, NME1, MARCHF1, CLXN, MARK1, TRAFD1, RCC2, NSUN2, CTNNB1, OC90, FGF19, PPP3R1, HACL1, CR2, SYNJ2, ARVCF, CLASP2, GNA13, TMEM100, GLYATL2, EYA3, NECTIN4, INPP5K, SHISA5, HOXA10, RXRA, GNB3, STAMBP, FGF16, DDX6, IL17RC, CXCL10, MARCHF7, SSU72L2, BLOC1S5, RSAD2, BAD, ARSJ, COL19A1, CEP170, HPGDS, DDI2, KRTAP4-2, IL1A, FANCA, SLC1A7, SLC8A3, CSNK2A1, PTPRG, CBX4, RAD51B, ATG13, CCDC47, GOLPH3, CEMIP, RAB39A, MCAT, DDX56, GGT7, NSG1, SNRPD1, PLCD3, MBL2, FAM9B, ENPP7, PIGB, CLEC12B, TPCN2, GPR68, FXN, CUBN, CHRNB4, CHMP4B, CD24, MAFG, IFT172, DKK2, IL2RA, CHST4, GAA, ERC1, LAMP1, ROCK2, CDC45, PLA2G3, APOBEC3A, MAP1B, NDUFS8, GIGYF2, TERF2, XRCC4, TOPBP1, NEFH, SLC7A2, BLOC1S1, NUP160, HSD17B3, PLSCR1, DIS3L2, HSPA1L, AQP5, KDM1A, SEMA4C, GPM6A, RPP30, BRCC3, CTSD, IL27RA, EN2, PITRM1, CDK5RAP3, LCOR, CEP55, VSX1, SSB, RAB34, PDPK1, BAG2, HTR2C, CATSPER3, RTEL1, RAB20, BNIP1, PPP1R9A, HEXA, ATP5F1E, BMERB1, DOCK5, CACNB1, NEU3, KCNN2, ARHGAP40, CDH17, FOXO1, ATP6V1E1, DNAAF2, BMP1, SYCP2, PRKDC, PGP, CTIF, DDX20, TINF2, RAG1, DAP, KDM8, CCNG2, PIGL, ATP6AP1, ING2, PDIA3, SCN2A, OR10J1, SLC23A2, CAMK2N2, EIF4G1, F2RL1, NUF2, FHL1, VAMP2, BCL6, SGPL1, IL13, CD3G, APPBP2, BNIP3L, ATP11B, FSTL4, IL4I1, KBTBD13, SLC10A6, PLXNA3, RPL27, BRCA1, DNAJC3, RGP1, FOXA2, FSHR, SEC24A, H4C1, STC1, FERMT1, PRMT1, PELI1, YRDC, EVA1C, LPAR1, PDCD6IP, LRWD1, MKS1, RB1, TMSB10, DDX5, HARS1, RAB7A, TUBGCP3, KRT77, S1PR3, TMED10, GNG13, IPO5, LCK, VPS11, BCL3, PRELID1, C1QTNF1, FRMD4B, SLC35H1, PCK1, IRS1, IL18, P2RY6, CHST5, GH1, CUL1, NDUFA3, ZC3H8, SRPK1, ITGAL, NAALAD2, LUZP1, IL17F, DEFB131B, PDX1, CYS1, LIMS2, C3, JPH3, AQP2, CAPRIN1, NAGLU, NUFIP1, CRIP1, EXOG, RPS16, EI24, KRR1, KCNB1, CLCF1, ERCC2, KCNJ8, NOD2, KIAA0319, SLC35D3, CREG1, LSM4, CLSTN3, WFS1, SYT2, TNC, ARV1, CCNO, SLC22A13, HIF1A, RBL1, CUL4A, INHBA, AK4, TICAM1, GAS2L2, PARP3, CAV2, DMRT1, RAB5C, GALNT16, TBC1D22A, E2F3, NGRN, KRIT1, KCNN1, PABPN1, SUPT20H, ARL3, FANCM, DEFB106A, CITED4, TGFBR1, XDH, ITGA10, PLD4, RPS6KA1, SETD4, SLC22A4, FBXO3, METTL21C, KCNC4, RHOT1, NAT9, BANK1, TNFAIP3, APEX2, HDAC2, DNAH7, MTX1, THRA, CCT4, HSPB6, ZNF618, RBBP8, AKT1, ZFP36L2, BIN3, SMPD3, CHMP3, CCL19, MAPRE3, MRPL58, CARMIL2, HSPA6, BRSK2, YKT6, ANG, GSTP1, ALKBH1, HLA-DPA1, MAP3K13, KRT1, DNAJB6, PCYT1B, ISCU, SEC61G, HECTD1, SF3B4, AKR1B10, C16orf89, QSOX1, SYK, FBN2, AGXT2, BCL2, SYBU, SELENON, CCAR2, SLC61A1, KCNB2, FAM50B, CYP26B1, CRMP1, IL12RB1, ATP1B2, LBP, SLC6A18, TUBB, PRKCZ, TNFSF4, NFKBIA, PTH, TOP1, GRM6, MSH4, SYT4, PHYH, AVP, MAPK11, CCNB1, LYN, UBB, SH2B3, VEGFA, ARAP1, PDGFA, SLC1A1, ATG14, JAG2, SDCBP, MTMR2, CFDP1, STAC2, CSDE1, DYNC2I2, KMT2E, CDK5, ATP1B1, WASHC2C, EAF2, BCAP31, LYSET, TMCC1, TESC, PADI2, CEP85, ITGA5, SLC7A13, PARVA, TM7SF3, CRIPT, UBTF, CDKN1A, RACK1, ASPM, ATOH1, CCL15, PRRT2, OVOL2, ATP2A2, TMEM119, SH3GL3, UHMK1, KAT5, HMGCS2, RNF180, PITX3, BCL9, BASP1, RPS11, SERPINE2, FFAR2, CDC42, PNP, LHX1, GTF2H4, CCN3, EDNRB, SLC8A1, SEC23A, UCP2, FER, TRIP6, SOX8, ALAS1, CIB1, SREBF1, KHDC1, CLCNKA, GADD45A, PARN, IL18BP, FIS1, KIAA1586, LRRK2, CUZD1, AXL, NHERF1, ASXL1, CFAP95, SP3, TOGARAM1, COG3, CHP1, LILRB4, YTHDC2, USP34, THBS1, CD58, RRS1, MRPL54, PRMT5, AMBP, HEG1, IRS2, DDX1, FZD4, GPM6B, LIMD1, ERP29, APOBEC3B, HSPE1, SGPP2, SLC44A1, CDC37, EPC1, ARHGAP18, RCHY1, FLNA, MYADM, FSCN1, MYL12A, IFNB1, IL31RA, TENT4A, ITGA3, PCARE, PALB2, CTDNEP1, HIPK2, FLCN, HTR2B, KDF1, CRK, LTF, FUZ, SLC15A4, LDB3, SLC12A5, PIGV, ST6GAL1, DKC1, GPAA1, CPLX3, DCLK2, RAB31, NR1D1, HNF1A, CACNA2D4, TRMT2A, ANO8, TP73, SFTPD, COX11, KCNK16, TNFRSF10B, SOX4, CLRN1, KIF14, DYRK1B, DNER, ARHGAP12, MICB, MAP3K20, DBP, CFAP69, NDUFB9, EPO, KAT2B, TBR1, EZR, CXCL8, DCAF5, C2CD4A, PXDNL, USP19, MFF, SHH, TP53, SNUPN, NCKAP1L, JPH2, PLA2G2D, DPP4, GJC1, QTRT2, SIX3, TUNAR, NUP62, LCMT1, MAP1LC3C, PPY, AIM2, SPINK8, ALKBH7, ARID4A, PRKAA1, EIF4A1, HDAC5, ARID1A, TAF1, CD63, CD70, HTR1A, FAM184A, BARX2, CYP1B1, CYP26A1, SOX18, BCAS3, SEMA4B, PGLYRP3, TMBIM6, ECT2, PBX1, ATP6V0D1, BLK, SLC18A2, OAS2, MYD88, NKX6-1, TRAT1, GIPR, LARS1, MAPK8, TGFBR2, GNL3, AMIGO3, KITLG, EPHA3, ATP5MC1, CALD1, ITGB2, IP6K2, SAXO2, NAA15, TNFRSF14, NEUROD1, CGAS, ATP7B, EGFR, SUCLG2, CBLC, RDX, CFL1, GPR137B, PPARG, CDC14B, NUDC, NOTCH1, FAM3B, ITGB3, FCHSD2, CTPS2, DOCK7, IL12B, MRPL55, CILP, XRN1, HLA-DRB1, MRPS15, PDPN, EPHA5, YES1, KNCN, PIK3C3, KLRD1, ARID1B, MBNL1, ATM, FCRL3, ZNF800, CTTN, CYBA, CELSR2, ASAH2, SLC25A1, CSF3R, SPACA9, KLHL22, DDIT3, ACSS1, PPARGC1B, REXO4, NDRG4, GREM1, NR1H3, RIPK2, SPPL3, GBA2, NUMB, BMP10, TBC1D22B, CCP110, VNN1, PTGER4, STARD4, MTHFD1, B3GNT3, IL37, AIFM1, PRKCB, LOXL2, FTHL17, DVL3, LIPM, NDUFS7, WNT11

Column: peerj-13-20467-s006.xlsx-c5_go_v2023_2_Hs_symbols-Unnamed_81
Genes (1700): TRMT5, CACNB4, GHR, PLCG2, WDR5B, ATP6V1B1, BTC, KDM3A, CD47, SFSWAP, PBK, GPSM2, EMD, CDK5, IL4I1, DKC1, RAPGEF2, NEK6, ROCK1, OXTR, BRCA1, TIMP1, SCRT2, CD96, METTL21C, FYN, AP3M2, IER3, PRKCQ, IFT43, DPF3, BCAS2, EFNA1, IL10, LY9, NEDD4L, P2RX7, CSK, CGGBP1, PDGFRA, GRAMD2A, INSR, AQP2, CHRM5, RGPD3, TSC1, CXCR1, ARID4B, PTPRJ, GAB2, BEND5, SDHAF2, RRP9, AVPR1A, CACHD1, UBXN1, MME, SDC1, RPL23A, PAX2, CREM, FCHO1, PIGU, MACROH2A1, APPL2, GSK3B, MSX2, EIF3A, NACA2, SLC20A1, FIS1, MTOR, GPC2, CROCC, GPR183, VAV1, UCMA, SEMA4D, APOC3, CARD14, INPP5F, CASR, PSMD9, SLC2A6, CDH1, SLC17A7, RARS1, DDX17, PARP1, NCAPG2, SLC26A2, TRH, DHX15, CHUK, NFKBIA, IGF2BP1, CHD7, GRIK3, NR2E1, NAA16, ARHGAP12, CTSG, CDH11, GATA2, KCNK17, TNFRSF10A, CALCOCO2, ARHGAP25, PIGC, C5, RPS6KA3, AURKA, NLGN2, CCNF, SCN8A, NODAL, CHD6, NPIPA1, BOD1, STAU2, GRPEL2, CRH, EXT1, CSNK1G3, DRC4, GUCY2D, SPAG11A, NUDT8, HLA-DPA1, NCOA1, DKK3, MAPK9, RPL13A, HEXB, APOBEC3C, CLTC, NEXN, CDC14C, PPM1D, AXDND1, OR10T2, HES5, CD109, ATP2A3, CRYM, CAPZB, FSCN1, CHRAC1, SIRT3, ARAP2, C2CD5, EGFR, GIPC1, HSD17B4, WNT4, MTR, ATOH7, AQP8, ZNF473, CASP6, VAMP2, NPRL2, LAG3, TDRD1, LBP, CR1L, GAS6, CPNE2, PPP3R1, YAP1, PGLYRP1, FAM110C, SETD6, EPHA4, HTT, SFRP4, ID4, TYMP, DOCK8, SLC44A2, CAMLG, CISH, KATNBL1, RRP7A, GRINA, PLG, DNMT1, CMTR2, MMP24, NHP2, ZP3, GGTA1, KCNE4, BAG2, ACSL5, BARD1, BBS4, AP3M1, POP5, SCN3B, RIMS1, PHF10, PYGB, IL36R, AIFM1, NABP1, RCOR1, USP37, RC3H1, PFN4, MRE11, PGR, TRIM24, PCK2, FMNL1, DDIT3, CTAGE1, BCL10, KLHL1, DHCR24, SF3B3, IMPA2, APOA4, CSN2, GNL3L, DES, NFIA, DRAM1, PRLHR, OPRPN, GTF2H5, DGKE, EFTUD2, S100A10, IL2RA, ZDHHC15, TBCE, MLH1, CHD4, MAP3K11, HSF1, MPC2, ASH1L, SLC39A7, DEFA4, WNT3A, TRDN, GABARAP, ZDHHC20, CD40, TWIST1, PCID2, CTLA4, SLC29A1, PWWP2A, MGARP, TNF, SSTR2, SPTY2D1, MAN1A1, CDC42SE1, KIFC3, HACL2, RAB1A, ACSS2, HAS2, GRIA1, STX5, ARPC1A, ATG14, RFLNB, RPL27A, MAPK13, BAK1, STRBP, GATAD2A, EFNA5, CRYAB, GSTP1, PDGFRB, ISG15, POLN, SLC6A19, PLD3, NECTIN1, MYD88, SLC22A12, CHI3L1, PARP10, CCND3, MEF2C, CIT, PPARA, APIP, CELF4, MKLN1, SYT5, SERPINB4, SNX14, LIPN, GLRA3, PNKP, TUBB1, OAS3, ETS1, YWHAG, KCNA2, PLCD4, FLRT2, PANX1, H4C11, SLIT2, MAP2K1, LITAFD, GPRASP3, CYLD, ATP5MC2, THBS2, PSENEN, SWAP70, BMPR1B, IL18RAP, BAZ1B, ARHGEF18, CD40LG, MED1, CLCNKB, CASQ1, MAGI2, DLC1, ARF6, ALDH1A1, HNRNPH1, TSN, BNIP2, FOLR1, IRAG2, MTHFR, CD27, KLRK1, G6PD, ENPP2, MAG, MTCH1, ASXL1, IFI16, CCR7, CDK16, MTIF3, SCAPER, ARL1, CAPN2, CNOT2, AK3, CHRNA7, LPAR4, RNF111, CALR3, OSR1, KIF13A, PAK6, NEK11, RNF4, TNIP2, THBS1, SLC22A1, RNF14, CAPRIN1, IL40, GNG5, SYT3, SLC5A1, PELI1, MRPS6, CALB1, HSCB, HLA-A, RPS3, COL1A2, CUX1, LMO3, LDLRAP1, MOS, NCKAP1L, AK5, PIGM, HAPSTR2, CD68, SERPINA3, RTN4IP1, ENDOU, FAR1, IL4, CYP26B1, MAP2, DSCAML1, UTRN, EME1, S100A9, EXTL2, SLC30A10, TBC1D22B, WLS, PAH, SPAM1, CXCL11, HTR2A, MYO18B, SPRTN, SLC12A3, RHBDD3, LMBR1L, GLYAT, TDG, BCL11A, FAM53B, VHL, RAD51C, BARHL2, ICOSLG, AQP6, CRHR1, IGFBP5, SCUBE3, ATP11B, VEGFA, SERP1, USP14, PROCA1, ITGA6, AP1G1, NOD1, C3AR1, PTK7, NF2, HOXA5, AP3B2, DEFB106B, BCL6, GSN, OTP, CBX5, CXCL16, BASP1, COTL1, HMMR, AREG, CACNA1S, ATP2C1, MCEE, INS, BORA, MTIF2, CHST6, EZH2, EIF2B2, KCTD10, ATP5MF, OPHN1, ECHDC1, RCL1, SSU72L5, H1-0, CYB5D1, PPP1R9B, HCN2, UBE2V2, LEP, RORA, NOTCH2, TJP1, POMT2, STAT3, ZIC1, CLEC4M, BTNL2, MIEF2, NPM1, WNT1, SMAD4, UPF3A, MEIS1, GFI1B, KLF4, PIAS3, ITGB6, LPO, CAPRIN2, CCL20, CDC42, ANAPC1, SYNE2, CD19, ATP6V1A, RHEB, CXCL1, OTUD5, CHMP2A, PIK3CA, LTF, HOXA7, MFN1, UBTFL1, SUPT4H1, LIF, VAMP4, COMMD7, IGF1, DAZAP1, HSPD1, PDGFD, NEDD4, BCL7A, RPA4, LITAF, TWF1, CFTR, EYA4, SDHAF3, OPTN, IL1A, CACNB2, GIP, SPAG1, SLC30A7, LARS2, NAT10, FOXP3, SRPK2, ZBTB48, PRDM7, GHRL, MTCP1, DYSF, TCHH, IL33, ERLEC1, AQP1, HSPA1A, BMP2, B4GALT7, SH2B3, RBM7, IVNS1ABP, CYBA, ATG9A, CPLX4, ATOH1, DECR1, LYST, CLEC4D, CHRND, USP15, SQSTM1, RP9, CARD19, NUMA1, FFAR4, SLC30A1, GLP1R, EPHX2, ITGB3, NR1H2, PCM1, STK39, FSTL5, CYFIP1, EOGT, LACRT, PPARG, TACR2, DCTN1, FIG4, LDLR, SMAD3, H3C15, FGB, SEC24B, INTU, ATF2, DDX39B, CAP1, PIN1, HINFP, BRD1, FTL, EHD3, SEC62, SETX, ZC3H12A, PPBP, OGT, AMOT, SLC25A12, METRNL, ITGAV, CBLL1, TAF8, ARSK, PDGFA, HOXB13, VASH1, PIK3CG, PRKDC, TGFBR2, SYTL4, TIE1, FCGR2B, ATP9A, CHST15, POSTN, FGF19, GNG14, FBLN1, SYT2, PIBF1, PDCD10, TIMM13, BUB1B, PDGFB, MAPK11, BAG6, FZD2, GBA3, ARFGEF2, TNFSF4, SYP, FBXO2, CSMD3, PSME4, APH1B, CSF2RB, TMSB15A, PTK2B, CIB2, INSL3, BRAT1, TAF6, LMNA, SCN3A, PPP1R3A, LGALS9C, WDR47, ENTHD1, TAX1BP3, SH3GL3, CLCF1, LYPD6, RAB7A, INO80, ATP1B2, ITGB5, PARK7, CORO1B, KCNC1, SLC39A3, DMAP1, TNFSF15, MFRP, SDHA, ARG1, GAS2L2, OTOF, GRIN2C, CD226, TRIR, AOC1, ELAPOR1, CUL2, SPTBN4, FUNDC2, CCL16, FAM107A, SF3B2, ITGA11, CHP1, MECP2, F2RL3, DSEL, WNT9B, PBX2, FCRL3, NDUFV2, CACNG2, DACT1, BLOC1S2, TP53, DAP, NHERF1, CCDC88A, RAMP3, KRT78, SETD5, SRC, PYCARD, SLIT1, HDGFL3, MDK, CPEB1, CD38, GLI1, TOP1MT, LRRC4B, TYROBP, NKX2-3, SLC11A1, ATP5F1E, TRPC3, COL4A4, MFAP1, PRKCD, CD8B, AIG1, NDUFB4, MTMR2, BAX, CD55, FABP2, CALD1, PMP22, SCNN1D, FFAR2, ALOXE3, MMP9, LIPA, PKP2, RAB11A, RHOT2, DAB2IP, USP17L5, HERPUD1, ENY2, PAGR1, SHANK1, EGR1, BSPRY, MMP2, KCNB1, KLHL40, NFYB, MAP3K7, EIF4A2, TMEM64, CDCA8, VPS37C, CLASP1, KDM1B, LIPG, PLAAT4, CACNB1, ATG3, CHST1, KAT7, HTRA2, OPN1MW3, PHOX2B, GLYATL3, MRPS16, CLASP2, PLS3, TNFRSF4, POLR2A, COPB1, HAP1, MEPCE, FER, GATA6, HUS1, NIBAN2, CDK14, HSPA2, ARID1B, STARD8, FBXO30, MYOC, PTPRH, ANXA1, HSPB1, CLSTN1, DEFA3, PPP1CA, FGFRL1, USP25, PLSCR3, EPC2, STAC3, CEP170B, SORBS1, PTGS1, ROM1, HDAC6, DEFB104A, CD3D, FANCM, PIKFYVE, DCP1A, ACSM3, SMO, HYCC1, GRM5, ATP6V1E2, CENPK, NOX3, SLC16A1, CEACAM1, LYZ, GPR18, SASH3, FAM3D, SLC9A2, PATL1, RPL30, CARD11, TIRAP, CRK, FMN2, PDE4D, PRODH, CTNNBIP1, NKX3-1, TREX1, SESN3, KLF15, DDX59, TRMT2B, FMO1, PDXP, C5AR1, LRRTM3, CYP8B1, PRKCZ, FBXL17, DPYSL5, ROCK2, PHEX, NDUFC2-KCTD14, SLC37A2, CYP7B1, CDK1, DBNL, GRP, NPY, ANXA7, SZT2, DEFB132, PIAS4, EGLN1, PLPP2, GCLM, JMJD7, RDH11, ANXA9, CXCL13, ANO9, SLC7A5, RFPL1, TEK, APLN, COBL, DTNBP1, IP6K3, GPR4, IFNE, NLRP6, SUPT20HL1, HMGA1, NOTCH4, PARPBP, HOXA11, SLN, NDUFC1, FGF18, OR1D4, DNAAF4, FAM9C, KHK, DCT, CNTNAP4, DUSP10, NAGPA, LRP6, NMB, PRDM16, DDX11, NPAP1, SGCA, CLTCL1, MCL1, FABP4, RASGRF2, LYSET, SIX1, NDUFA5, MFSD8, PDK2, JUP, METTL4, GATA1, LILRB2, GRIK1, SDC4, NUP85, NUP107, GLT8D2, CHMP3, PBXIP1, SKOR2, C6orf89, CLIC3, BAG4, PRICKLE1, FXN, APOBEC3B, HARS2, TREM2, ATP6V1E1, BMPR1A, CLEC3A, SOD1, NFATC1, CD6, SHH, ONECUT2, ARNT, CCR2, CDY1B, ALOX15B, ATP5PD, ING4, FHDC1, ZMPSTE24, KMT5A, CLDN1, TRPM1, CCKAR, LARP1, PLD4, CD36, HES1, FBXL3, SLC25A10, IL6, KBTBD13, MARCKS, DTX4, LILRB4, RUVBL1, TFPI, MID1IP1, PRELP, ARHGAP39, RXFP3, EGF, CDKL1, UROC1, TPPP, BRCA2, SOSTDC1, CX3CR1, HAUS4, MTSS2, PM20D2, FLACC1, PTH, UPP1, CCL21, ARHGEF2, PIP4K2A, FCHSD2, DPF2, BMP4, KCNN3, BRCC3, TBX2, ARHGAP18, CCT5, PHB1, ARRB1, SCARB2, EPHA7, TENT4B, GPR55, WAS, LSM1, CABIN1, LCA5, DGCR8, CHMP4C, PARP9, SCTR, CPEB2, DMAC2L, GATA3, SLC12A6, SPAST, CSNK2A1, PHF2, ARHGAP6, MRPS33, MVP, DLAT, SIGIRR, WNT5A, YWHAH, MRAP2, RAC1, CYP1A2, RPE65, NLGN1, HTR1B, CDC50A, IL21, MAPK1, SPINK9, EXOSC3, COMP, UBE2A, CDT1, PCLO, CRB1, HDLBP, SBNO2, ARMCX5-GPRASP2, MTCL1, GOSR1, PPFIA3, CC2D2A, KLK2, WNT11, CELSR3, TMEM163, RER1, PLSCR1, SLC45A2, DMRTC2, PRRG4, APELA, LHFPL2, GPI, CXADR, RBPJ, KCNA1, BDH2, VPS11, GPX7, HRC, OPRD1, CDC20, OPA1, LGALS3, FANCD2, MEGF8, EIF4H, ARHGEF7, P2RX4, SOX21, IQGAP2, C1QA, PPP6R1, GDI1, PSEN1, PPP3R2, CXCR4, IFT54, RBP4, MAGED1, ELOVL1, BRD2, PTGER3, RAB34, SLC4A2, CAV1, LIMD1, ATP10A, DPY19L4, DCSTAMP, MMUT, ECT2, DNAAF19, SMARCD1, ERBIN, KLRD1, CAV3, MLIP, PPIF, ARRDC3, TBXA2R, IFNLR1, CD1B, ETF1, BRAP, TRIM25, GABBR1, GPR157, HABP4, BCL9L, STMN1, CPAP, MTARC2, GOLPH3L, FLCN, SFRP2, NRXN1, BOLL, DGCR2, CFAP298, CCNH, SERPINH1, JAGN1, HLA-DPB1, CPT1B, LUC7L, MZB1, MSTN, THRB, RYR2, TBC1D24, KCNQ5, DAGLA, SLC8A1, DCAF5, SNRPN, B2M, ZNF217, CHRNA2, HMGB1, NUP62, CCNT1, TUBG1, RHOBTB3, IL12RB1, KATNA1, PTEN, TRIM28, SOD2, SYNM, PLEK, DMD, IFT38, CDH10, DSG1, EPAS1, IRAK1, SLC25A2, CTHRC1, PLCE1, WDR5, SPOPL, KCND1, TARM1, RCC2, SOCS3, NKX6-1, TRIM6, MAP4K4, PAK3, MUS81, VAMP8, PTN, EXOC7, KIF4A, PER1, NUAK1, NDUFV1, JAG2, IL1RN, KCNN2, NF1, INPP5D, CCL8, CSNK1D, GLI2, CLEC4G, DLX5, ANO1, ANGPT2, SLC2A10, PLA2G7, FAN1, ARPC5L, LRRK2, CDCA5, ZWILCH, EFNB2, ERLIN1, ITGAM, CDH5, CABYR, DRD2, RBM3, USP17L19, MT-ATP8, EDN1, MTA3, PRKG1, ISLR2, PRKCB, LGR4, LHCGR, NPC1, CEBPA, DNLZ, RIOK3, CLOCK, CATIP, BCR, DYNC2LI1, JCAD, H1-1, SLC35E1, SLC7A2, RBL2, CXCL5, PDE2A, CR2, CHST14, CEP97, FST, RPP38, SERPINA12, CD81, DCC, TIMM23, BCL11B, ARG2, TXNRD1, FNIP2, CATSPER4, TRAPPC9, HOXA1, LOXL3, RET, FKBP1B, CPNE6, CCNE2, NKX2-1, TBX20, SEMA3D, DENND1B, GALNT2, MAPK8IP1, INHA, NUP188, CLCN3, GDNF, TNKS, KAT5, MTHFD1L, CLTA, DUSP3, ERFE, VMP1, LAS1L, NDUFA2, RAB44, HNF4A, EIF2AK4, FUT3, FBN3, DAPK1, GRIN1, DIABLO, KLRC2, TERB1, APOH, ERP44, RBM38, NAA25, SOCS5, SINHCAF, ARFGEF1, DDX25, TAF11, RELL1, RBM10, OBSCN, RACK1, CHRNB1, XIRP2, DDX3X, ASZ1, IL17RD, PENK, RAB9A, LIME1, PBLD, MT-CO2, FAM3B, H3C13, BANF1, IFT20, SYBU, MAPKAP1, ALLC, GAP43, ARL13B, MTTP, RAB3GAP1, ATP5MJ, PACC1, PLAUR, SREBF2, RXRB, ARID2, EPM2A, MET, ARHGEF5, CACYBP, TAF1, ERI1, DCDC1, PLA2G4D, PSIP1, LTBR, CARMIL2, ASAP3, YY1, IL4R, RGCC, GALK2, BTNL8, HCN1, SLC22A2, SIRT1, NAALADL1, BIRC2, CD276, RUNX3, CLNK, INCA1, PARP2, PTPN22, PTPN11, GNAO1, UBR1, RBM22, WASHC2C, SULF1, MUL1, LDOC1, NDFIP2, KCNIP2, MDM2, SEMA4C, HRG, NOS1AP, GATA4, ZMYND11, ITGB8, NDUFC2, CETN1, NIBAN1, CACNG6, SOX9, RMI2, RIPK2, HPGD, STAT5B, DOHH, SNAPIN, POU4F1, ELAVL4, HYAL1, KAZN, ATP6AP2, VPS4B, OIT3, ATP6V0D2, SLC5A8, BACE1, GLTP, CYP11B2, CDK6, IFNL3, ATG2A, YTHDF1, MTX2, IL23R, DCLK1, TNFRSF1A, CACUL1, CALM3, TMSB4X, HOOK3, GABBR2, DAZ3, PGF, SEMA6D, SYT7, EFR3A, PDZD7, IL1B, FBXO45, THOC6, CASP8, SLC35D3, TSHZ1, C2CD4A, MSH2, ATG7, RASL10B, KCNS3, CERS1, OPRM1, CX3CL1, BRMS1L, HMGCL, BPGM, COL3A1, BCHE, GSTM2, IL20RA, FZD5, TBL2, BCKDHB, FES, DVL2, LRRC32, GH2, PLA2G10, EHD1, HNRNPA1, CD9, CD4, HELLS, CTNNB1, MYL9, VPS51, HNF1B, COG4, DDI2, GCLC, CTNND1, KIAA0319L, SCN4A, KCNJ9, ATP6V1F, PERCC1, CDH2, GLB1, TRAF3, BORCS6, MARCHF2, CYP3A5, IKBKG, CNTN2, SNAP23, GBF1, GPATCH11, BLTP1, ENPP1, TLR2, CARMIL3, NFKBID, AGXT2, MYMK, ANKRD13A, EXTL3, ANKZF1, DIRAS2, VGLL4, CRYGA, CALM1, COG7, CAMK1, PRELID2, KRT82, HRAS, TNR, PMPCA, GDF15, AZU1, CEP250, AIPL1, ALOX12, LHX1, MARVELD2, STEAP2, RBM15, FBXL2, HSPA1B, RGS7BP, MCUB, CPM, BNIP3, CST5, UPRT, UNC13B, SETD9, FCGR3A, F2, CCL5, CDKAL1, TBX1, ATMIN, TTLL12, FRZB, UGT1A7, NRROS, CORO1C, CFP, JAK2, CSNK1E, JPH4, SRD5A1, MYO1A, PCNA, RNF185, SPN, FMR1, LYN, FERMT2, PIGF, DLG2, DDB1, TFEB, ZNHIT1, IL12B, CDK5R1, ARHGAP15, FLG, TULP3, NFRKB, EVI5, NANOS1, CD74, FGF8, P2RX3, ARL6IP5, CCNA1, MAPK14, KCNAB2, FTO, CECR2, NUF2, PIGW, GBP6, GPLD1, CACNG4, SOHLH2, YBX3, B9D1, ZW10, ARHGAP44, LAMA1, ATAD1, SKI, RTL4, MLYCD, NR4A3, COX15, GBA1, HYAL3, INHBA, APOC2, APP, AKR1C1, CBS, CDKL3, CCT4, KHDC1L, EPO, GTF2H2C_2, GRXCR2, COL22A1, ACY1, DYNAP, LTK, ARRB2, AQP3, B3GNT4, TMED2, FGL2, BMP6, CAND2, SLC24A1, CSF1R, ZDHHC8, CDC37, DRD1, OR5P3, GK2, APPL1, GJB6, KCNJ11, EFCAB9, DYNLT2B, CRKL, PFKFB2, TMCO1, STING1, GLIS2, MRPL57, BCL2L11, DYNC1H1, RBBP4, MAPK8, HDAC3, DCAF7, IDI1, MYH4, PAFAH1B1, SLC26A4, RPS12, RMDN1, PIK3R1, PID1, CD28, MSR1, NETO1, SELENOM, NIPBL, EIF4G1, ARB2A, DCAKD, SLC6A9, SLC22A3, TRAPPC10, TRIM26, CAMK2G, TRIP12, MYOCD, MAP3K5, CCDC57, KDR, TRAF4, TIAM1, BMP7, SLC7A3, TNFAIP3, SEC23B, TAL1, FOXO1, PCDH15, SMURF1, ECM1, PLOD3, PFN1, EPHB2, FASTK, MED29, CHEK1, FLOT1, NEFL, PMCH, BMI1, STX1B, LHFPL4, KIRREL1, ATP1B3, SNRPD2, ZHX2, PRDM1, SSU72L3, IFRD1, FSHB, CDC5L, CNMD, KHDRBS1, DNAH8, SFRP1, MRPL55, KRTAP4-3, RPL7L1, KCNA5, TACR1, ZBED1, CHRM2, TMEM67, PTGDR, PARP11, CRY1, EHD2, PTCH1, DSCAM, FLNA, CHCHD1, DAB2, CEP83, BCL2, CD300LF, GNA14, TERT, SMC5, CXCL9, SLC27A1, ATP2B1, CTDP1, C9orf72, CREB3L3, BLOC1S6, ARC, BAZ2A, CCR8, TAMALIN, ST6GALNAC2, RNF138, DBT, ATF4, MYO1D
